Paper: PMC7415466
Source: Rummagene, which extracts columns of genes from supplementary tables. Genes are given as human symbols even where the study used another organism, and not in the table's order.

Column: cmar-12-6895.nxml--Gene_Symbol
Caption: database miRDB (http://mirdb.org/), PDX1 was found to be a potential target gene of miR-765 (**Table 3**)  The Predicted Targets for miR-765KCND1PDX1ZNF444NFIXHOXC4POU2F2GLG1NOVA2KLK4PLP2
Genes (10): GLG1, HOXC4, KCND1, KLK4, NFIX, NOVA2, PDX1, PLP2, POU2F2, ZNF444
